Paper: PMC10313691
Source: Rummagene, which extracts columns of genes from supplementary tables. Genes are given as human symbols even where the study used another organism, and not in the table's order.

Column: 41419_2023_5916_MOESM2_ESM.xls-116-control-vs-116-PTX-ZsGreen--Symbol
Caption: activity in these cells, we assessed the effect of caspase inhibition on migration in **1**  Supplementary dataset 1
Genes (333): ABLIM2, ABTB3, ACTBL2, ACVR1C, ADAMTS7, ADRB2, ADSS1, AGPAT4, AK7, AKR1C1, AMN1, ANGPTL4, ANKFN1, ANKRD1, ANKRD20A1, ANKRD22, ANKRD37, APOE, ARG2, ARRDC4, ASAP2, ASIC3, ATF3, ATG12, ATG9B, ATP8A1, B3GALT1, BDKRB1, BDKRB2, BHLHE40, BIRC3, BTBD19, C2, CA8, CACNB4, CALB2, CASZ1, CCBE1, CCDC28B, CCDC85A, CCL26, CD72, CDH17, CDKN1C, CDKN2D, CDYL2, CFAP53, CLDN1, CLDN4, CLIC5, CNGA1, CNTFR, CNTN1, COG6, COL13A1, COL15A1, CORIN, COX6B2, CPA4, CPM, CREB5, CREG2, CSRNP3, CTIF, CXCL8, CXCR4, CYP11A1, CYP4F12, CYP4F2, CYRIA, DAAM1, DACT1, DAPP1, DBP, DCLK1, DDIT3, DENND3, DEPP1, DEPTOR, DHRS2, DHRS9, DIRAS3, DNAH5, DNAI1, DOCK4, DORIP1, DPF3, DPYD, DRC10, DRP2, DUSP5, DYNLT4, DYSF, EDA, EFR3B, EIF4A2, EMP1, ENPP2, ENTREP2, EPX, ETS1, EVI5L, FAM20A, FBLN2, FBN1, FBXO32, FGD6, FHIT, FMN1, FPGT-TNNI3K, FRZB, GAB2, GADD45A, GAL3ST4, GALNT3, GBP2, GCNT4, GEM, GKAP1, GLIS3, GNRH1, GOLGA6L9, GPR155, GRHL1, GRHL3, GRIK2, GSDMB, GUCA1B, HERC3, HEY1, HEY2, HILPDA, HK2, HMCN2, HS3ST3B1, HS6ST3, HSPA5, ICAM5, IFITM10, IGFBP3, IGFL2, IL15, IL1A, IL1RAP, IL31RA, INSIG1, INSIG2, IQGAP2, IRS2, ITGA1, ITGAX, ITPKA, KALRN, KCNJ1, KCTD16, KIAA0408, KLF4, KLF9, KLHL24, KLHL38, KLHL41, KLK5, KRT15, KRTAP2-3, KYAT1, LAG3, LAMA4, LBH, LCN2, LCP1, LDB2, LEMD1, LEPR, LIPG, LMOD1, LOXL2, LRMDA, LRRC15, LRRC4B, LURAP1L, LVRN, MAP2, MARCHF3, MCTP1, MEIOB, MERTK, MEX3B, MLLT3, MMEL1, MMP28, MMRN2, MSMO1, MT-ND6, MTUS2, MUC12, MXD1, MYCT1, MYOM1, MYRIP, NDRG1, NEDD9, NFKBIZ, NHS, NMT2, NOS1AP, NOS2, NR1D1, NR3C2, NR4A3, NRP2, NT5M, NTN5, NTRK3, OPN3, OR2A1, OVGP1, P3R3URF-PIK3R3, P4HA1, PADI2, PAG1, PCCA, PCED1B, PDE2A, PDE4C, PDK4, PDLIM3, PDZD2, PER1, PHF24, PIM1, PKIB, PLAG1, PLCXD3, PLD1, PLIN1, PLK3, PMEPA1, PODXL2, PPFIBP2, PPM1J, PPM1K, PRKG1, PRPH, PRTN3, PYY, RAB3A, RAB44, RAB6B, RAPGEF4, RBM44, RBM46, RCAN2, RGS16, RGS2, RGS4, RGS9, RHBDL1, RNF112, RNF122, RUMY3, RUMY4, SAMD4A, SAPCD1, SAT1, SATB1, SCEL, SCN9A, SEC14L5, SEC24D, SEMA3C, SEMA4A, SEMA7A, SERPINE1, SGK1, SGK2, SIGLEC1, SIRT4, SLC25A27, SLC2A12, SLC2A3, SLC9B1, SLCO5A1, SMIM14, SNAI2, SORBS1, SPNS2, SPRR2D, SPRY1, SSBP2, SSTR3, ST3GAL1, ST3GAL3, ST3GAL5, STC1, STRC, SYNE3, TACSTD2, TCAF2, TENT5C, TGM2, THSD4, TIPE3, TLE1, TMED7-TICAM2, TMEFF1, TMEM132B, TMEM158, TMEM178A, TMEM225B, TMEM229B, TMEM269, TNFRSF6B, TNFRSF9, TNFSF13B, TRIM9, TSLP, TSPAN13, TTYH1, TWIST1, UACA, UCN, UNC79, VGF, WNT4, WNT7A, WNT7B, YPEL1, YPEL2, YPEL4, YPEL5, ZC3H6, ZNF341, ZNF439

Column: 41419_2023_5916_MOESM2_ESM.xls-116-control-vs-116-PTX-ZsGreen--Symbol_1
Caption: activity in these cells, we assessed the effect of caspase inhibition on migration in **1**  Supplementary dataset 1
Genes (417): ABCC2, ABHD16B, ACOT11, ACP2, ACTR3C, ACTRT3, ADAT3, ADGRF1, ADGRL2, ADHFE1, ADPRH, AHRR, AHSG, AJM1, ALB, ALG1, ALG5, ANGPT2, ANK1, AP4S1, AP5Z1, ARPIN, ARSD, ASB16, ATF5, B3GALT6, B3GALT9, BAAT, BAG1, BBS1, BCLAF1, BDNF, BEGAIN, BEND3, BEST1, BRCA2, BSCL2, BTN2A1, C17orf100, C1orf216, C9orf43, CACNA2D4, CC2D2A, CCDC102A, CCDC142, CCDC87, CCDC97, CCNE2, CD160, CELF6, CFAP44, CHAC1, CLN6, CNPY2, CNTF, COA7, COL5A1, COMMD3-BMI1, COMMD9, COX20, CREBBP, CTDSP1, CTNS, CYB561D1, CYB561D2, CYP1A1, CYP1B1, CYP4V2, DBNL, DDTL, DDX28, DGCR8, DGKG, DNAAF8, DNAJA1, DNAJB7, DNAJC30, DOK3, DRC8, DSC3, DUOX1, DUSP2, EGR1, EGR2, EGR3, EID3, EIF5, ELAC1, ELF1, EME2, EN2, EPC2, EPHX4, EREG, ERV3-1, ERVK3-1, EVA1C, EXOG, EXOSC6, FAAP24, FAM111B, FAM186A, FBXW10B, FDX2, FERRY3, FKRP, FOS, FOSB, FOXA2, FOXD4, FOXL2NB, FOXN4, FSAF1, FSIP1, FSTL5, FUS, GABPB2, GALNT4, GBA1, GINS3, GJD3, GNAT2, GNG2, GPATCH4, GPER1, GPM6B, GPR15, GPR183, GPR75, GTF3C6, H2AC11, H2AC14, H2AC17, H3C4, H3C6, HACD4, HAS3, HEMK2, HFE, HMOX1, HOXA5, HOXA7, HOXC6, HOXC8, HRG, HTR1D, HYAL3, HYPK, ID2, IDNK, IFIT3, IFT70A, IGFBP5, IKBKE, INSYN1, IQANK1, IRAG1, ITFG2, ITPRIPL1, ITPRIPL2, JADE2, KEAP1, KIAA0825, KIF7, KISS1R, KLF2, KLHL42, KRABD2, KRCC1, KRT6A, LBHD1, LCT, LEKR1, LETM2, LIAT1, LIN28B, LIPT2, LONRF2, LOXL3, LRR1, LRRN2, LTBR, LY6K, LZTS2, MALL, MAP1A, MAT2A, MCM5, MCOLN1, MCOLN3, MDH1B, MED22, MEIOSIN, MEPCE, MKX, MLKL, MOCS3, MRAS, MSH3, MTHFS, MUC20, MYD88, MYLK2, MYLK4, NCDN, NCOA5, NEB, NECTIN3, NEK8, NFKBID, NHSL1, NME5, NMI, NPIPA7, NPR2, NRIP1, NTSR1, NUDT19, NUTM2B, NYNRIN, OR2L2, OSCP1, PALB2, PBLD, PCBD2, PCDH7, PDE4B, PDF, PELI3, PGBD2, PHF23, PIGW, PIH1D2, PJVK, PKD2, PLEKHG4, PLGLB2, POGLUT1, POLR1A, POLR3C, POLR3H, POP1, PRKACB, PRKAR1B, PRMT6, PROB1, PRR19, PRR22, PSPC1, PTGES3L-AARSD1, PURB, PYCARD, PYCR3, QRFP, QRICH2, RAB15, RAB36, RBM14, RBM4B, RCBTB2, RDH12, RIMBP3, RIMBP3C, RIOX1, RNASEH2C, RNF223, RNF224, RPAP2, RPE65, RPRD2, SACK1H, SAMD13, SARM1, SAXO2, SEC14L4, SECTM1, SETD1B, SETMAR, SFPQ, SFXN2, SFXN5, SGIP1, SIX3, SLC10A4, SLC16A13, SLC16A2, SLC16A6, SLC19A1, SLC1A4, SLC25A45, SLC2A6, SLC35E2B, SLC35E3, SLC38A1, SLC38A5, SLC43A3, SLC47A1, SLC4A2, SLC4A3, SLC6A9, SLC7A11, SLC9A2, SMYD4, SNX21, SOX18, SPHK2, SPMIP4, SPOCK2, SRSF1, SRSF2, STAT6, STXBP5, STXBP5L, SYK, TBX5, TCTA, TELO2, TET3, TEX14, TEX261, TGFB1I1, THAP10, THBS2, THTPA, TIGD5, TIPARP, TIRAP, TLCD1, TLCD3A, TLR3, TM4SF18, TMCO4, TMED6, TMEM121B, TMEM184A, TMPPE, TMT1A, TMT1B, TNFRSF13C, TNFSF18, TNK1, TNNI1, TOE1, TOGARAM1, TOR1A, TP53I3, TPCN2, TPH1, TRIM16, TRIM56, TRIM68, TRMT61A, TRPM2, TSACC, TTC22, UCP3, UHRF1, URGCP, URM1, UTP14A, UTP25, VWA1, WDR77, WDR81, WTIP, YY2, ZBED1, ZBED2, ZBED3, ZBTB12, ZBTB2, ZBTB45, ZC3H4, ZC3HAV1L, ZFHX4, ZFTA, ZFX, ZGLP1, ZMYND11, ZNF107, ZNF112, ZNF117, ZNF124, ZNF132, ZNF180, ZNF189, ZNF219, ZNF239, ZNF302, ZNF37A, ZNF425, ZNF469, ZNF48, ZNF490, ZNF493, ZNF572, ZNF573, ZNF587B, ZNF594, ZNF596, ZNF618, ZNF619, ZNF620, ZNF629, ZNF649, ZNF691, ZNF747, ZNF777, ZNF780B, ZNF782, ZNF789, ZNF79, ZNF804A, ZNF852, ZSCAN16, ZSCAN29, ZSCAN31

Column: 41419_2023_5916_MOESM2_ESM.xls-116-control-vs-116-PTX-ZsGreen-Symbol
Caption: activity in these cells, we assessed the effect of caspase inhibition on migration in **1**  Supplementary dataset 1
Genes (219): ABTB3, ACTG1, ADM, AGPAT4, AKR1C1, ALDOA, ALDOC, ALPP, AMN1, ANGPTL4, ANKRD10, ANKRD37, ARRDC3, ASIC3, ATF3, AVPI1, BBC3, BHLHE40, BIRC3, BNIP3, BNIP3L, BTG1, C11orf68, C12orf76, C16orf46, C2, C3, CA8, CACNB4, CALB2, CCNG2, CD33, CD68, CDKN1C, CLDN4, CNTN1, COL13A1, COL5A3, CPA4, CREG2, CSF2, CXCL8, CXCR4, DBP, DCLK1, DDIT3, DDIT4, DEPP1, DHDH, DNALI1, DRP2, DUSP5, EDA, EDN1, EFNA5, EID2B, EIF4A2, ELF3, ELL2, EMP1, ENO2, EPHA2, ETS1, FAM110C, FAM20A, FAM47E-STBD1, FBLN2, FBXO32, FEM1C, FGD6, FOXD1, FRZB, GAB2, GADD45A, GADD45B, GCSAM, GEM, GJB4, GKAP1, GLIPR1, GLIS3, GLRX, GPRC5A, GUCA1B, H1-2, H2AC6, H2BC4, H2BC5, HBA2, HDAC9, HERC3, HERPUD1, HES1, HEY1, HILPDA, HK2, HLA-DPA1, HSPA5, HSPE1-MOB4, HYAL1, ICAM1, ICAM5, IGFBP3, IL12A, IL1A, IL1RAP, IMMP2L, INSIG1, INSIG2, IRF2BP2, IRS2, ITGAX, KCND1, KDM3A, KLF4, KLF9, KRT15, KRT32, KRT6B, KRTAP2-3, KRTAP3-1, LAMB3, LEMD1, LIPG, LRRC70, LVRN, MAP1LC3B2, MAP3K8, MAP6, MAP7D2, MIA, MKNK2, MSMO1, MT1X, MXD1, MXI1, MYEOV, MYL2, NAV3, NDRG1, NDUFA9, NEDD9, NEURL3, NFIL3, NR1D1, NR1D2, NR4A3, NRG1, NT5DC4, NT5E, OPTN, OR7D2, P4HA1, PDGFA, PDK1, PER1, PFKFB4, PHF24, PIM1, PLA2G4C, PLAU, PLAUR, PLD1, PLK3, PMEPA1, PNPLA8, PRPH, PRR20G, PRR5L, PTCHD4, PYY, RAB3A, RAET1L, RAPGEF4, RBM44, RBM46, RELB, RGS2, RIOK3, RNASE4, RNF112, RNF128, SAT1, SDC4, SDCBP2, SDHAF4, SEMA3C, SEMA4B, SEMA7A, SERPINE1, SGK1, SLC1A3, SLC20A1, SLC26A7, SLC2A3, SNAI2, SPNS2, SPRY1, SYNE3, TCN1, TENM3, TENT5B, TM4SF18, TMCC2, TMED7-TICAM2, TMEM158, TMEM265, TMEM40, TNFAIP3, TNFRSF6B, TNFRSF9, TRHDE, TTYH1, TVP23C-CDRT4, UPP1, VGF, WNT4, WNT7A, ZNF385C

Column: 41419_2023_5916_MOESM2_ESM.xls-116-control-vs-116-PTX-ZsGreen-Symbol_1
Caption: activity in these cells, we assessed the effect of caspase inhibition on migration in **1**  Supplementary dataset 1
Genes (233): ABCC2, ACP3, ACTMAP, ADAT3, ADHFE1, ADORA1, ANGPT2, ANXA10, ARHGEF25, ARPIN, ASB16, ASDURF, B3GALT9, BARX2, BCDIN3D, BDNF, BMP4, BRCA2, C21orf58, C2orf15, C6orf163, CARNS1, CBX2, CCDC18, CCDC97, CEMIP, CEP162, CFAP69, CHAC1, CHAMP1, CHST2, CMPK2, CNTF, CNTNAP2, COMMD3-BMI1, CSRNP2, CTSO, DDX28, DGCR8, DMC1, DNAJC28, DOK3, DUSP2, EGR1, EGR2, EGR3, ELAC1, ELFN1, EPN3, ETV1, EXO5, F5, FAAP24, FAM111A, FAM111B, FAM124A, FBF1, FERRY3, FIZ1, FLRT3, FOS, FOSB, FOXA2, FOXC1, FUS, GALNT4, GATM, GDF9, GEN1, GGACT, GGT5, GNB3, GNG2, GPANK1, GPR15, GPR19, GPR75, GPRASP1, GRIN3A, GRM4, HACD4, HCN4, HOMEZ, HOXA7, HTR1D, HYLS1, HYPK, ID2, IFIT2, IGSF9, INSYN1, KCNAB3, KCNK3, KIAA0825, KLF2, KRABD2, KRT23, LCMT2, LFNG, LIAT1, LIPT2, LONRF2, MAP1A, MAT2A, MDH1B, MEX3A, MKX, MLYCD, MOCS3, MUCL3, MYLK2, NCOA5, NECTIN3, NEK8, NPIPA7, NRIP1, NUTM2A, NUTM2B, NYNRIN, ODAD2, OR52D1, PALB2, PARS2, PBX1, PCBD2, PCDH19, PCDH7, PCF11, PDE4B, PDLIM5, PEX12, PEX5L, PGBD2, PHF23, PIK3R3, PJVK, PKD2, PLAGL2, PLPPR4, POP1, PPP1R10, PRIMA1, PRKACB, PROB1, PRR22, PRSS35, PURB, PYCARD, RAB36, RASIP1, RIBC2, RIMBP3, RIOX1, RPRD2, RSPH4A, RTN1, SAMD13, SELL, SEMA3A, SERF1B, SETD1B, SETMAR, SLC16A13, SLC16A2, SLC23A3, SLC29A3, SLC31A2, SLC35E3, SLC40A1, SPHK2, TCTA, TEX14, THAP10, TIGD3, TIGD5, TIGD6, TLR3, TMEM121, TMPPE, TMT1A, TNNI1, TOE1, TPH1, TTC22, TTPA, URGCP, USH1G, ZBED3, ZBTB45, ZC3H4, ZFHX2, ZFHX4, ZFTA, ZMAT1, ZNF107, ZNF117, ZNF169, ZNF180, ZNF181, ZNF189, ZNF214, ZNF273, ZNF319, ZNF324B, ZNF391, ZNF419, ZNF425, ZNF432, ZNF446, ZNF490, ZNF493, ZNF551, ZNF552, ZNF572, ZNF587B, ZNF594, ZNF596, ZNF613, ZNF619, ZNF620, ZNF629, ZNF648, ZNF675, ZNF70, ZNF708, ZNF747, ZNF75A, ZNF774, ZNF778, ZNF786, ZNF79, ZNHIT2, ZSCAN16

Column: 41419_2023_5916_MOESM2_ESM.xls-116-PTX-ZsGreen-vs-PTX-ZsGreen-Symbol
Caption: activity in these cells, we assessed the effect of caspase inhibition on migration in **1**  Supplementary dataset 1
Genes (100): ADGRF1, ADM, AHRR, AJM1, ALPP, ANGPTL4, ANKRD37, AP4S1, ARRDC3, B3GAT1, BEST1, BHLHE40, BIRC3, CD33, CD96, CFAP70, CLK1, COL5A3, CXCL1, CXCL8, CYP1A1, CYP1B1, DDIT4, DRC8, ELF3, FBXW10B, FTH1, FXYD3, GADD45B, GCHFR, GCLM, GDF15, GJB5, GLIPR1, GPER1, H2AC19, H2AC6, H2BC21, H4C11, H4C14, HAS3, HILPDA, HK2, HLA-DOA, HLA-DPA1, HMOX1, HRG, HYAL1, ICAM1, KLRC3, KRT32, KRT6A, KRT6B, KRTAP3-1, MAP6, MIA, MLKL, MTHFS, NAV3, NFKBIA, NMI, NRG1, PDE4B, PDGFA, PFKFB4, PLEKHG4, PLGLB2, PRKAR1B, RCBTB2, RIMS2, RNF223, SAXO2, SDCBP2, SECTM1, SERPINE1, SGIP1, SLAMF7, SLC16A6, SLC2A1, SLC2A3, SLC2A6, SLC7A11, SNX33, SQSTM1, STC2, TIPARP, TM4SF18, TMEM265, TNFAIP3, TNFRSF9, TNFSF18, TNK1, TOE1, WNT16, ZBED2, ZBTB2, ZMYND8, ZNF747, ZNF804A, ZSCAN31

Column: 41419_2023_5916_MOESM2_ESM.xls-116-PTX-ZsGreen-vs-PTX-ZsGreen-Symbol_1
Caption: activity in these cells, we assessed the effect of caspase inhibition on migration in **1**  Supplementary dataset 1
Genes (146): ADGRV1, ADRB2, AFAP1L2, ANKFN1, ANKRD1, ANKRD22, APBA1, ARRDC4, ASTN1, B3GALT1, BARX2, BDKRB2, BEX4, BRICD5, BST2, C1orf87, C6orf163, CACNA1C, CCBE1, CCDC110, CCDC183, CCDC85A, CCM2L, CFAP69, CLDN1, CLIC5, CNGA1, CNTNAP2, COL14A1, COL9A1, CPQ, CREB5, CREG2, CYP46A1, CYP4F2, DIRAS3, DOCK4, DYNLT4, ENPP2, ENTREP1, FBLIM1, FPGT-TNNI3K, FRMD3, FRMPD1, FRY, GAL3ST4, GBP2, GCNT4, GMNC, GPRIN3, GRM4, GSTA4, HEY2, HPGD, HS3ST3B1, HS6ST3, ID4, IFITM10, IGF2BP1, IL12RB2, IL7, IRX3, IRX5, ITGBL1, KBTBD3, KCNQ3, KIAA0040, KLHL41, LAIR1, LASP1NB, LCN2, LDB2, LRP2, LRRC4B, LRTM2, MACROD2, MAP2, MT-ND6, MTUS2, MUC12, MUCL3, NHSL2, NPR3, NR3C2, NRP1, NTRK2, OAS1, ODAD2, OLFM1, P3R3URF-PIK3R3, PADI2, PBX1, PCDH19, PCED1B, PDE4D, PDX1, PEX5L, PHOSPHO1, PKIB, PLAG1, PLPPR4, PPP2R3A, PPP2R3B, PRDM8, PRICKLE1, PROM2, PRSS35, RAG1, RASGRP1, RCAN2, RGS4, RHOU, RNF152, RTN1, SCN9A, SEMA3A, SEMA3D, SERTAD4, SGPP2, SLC31A2, SLC40A1, SLC4A4, SLCO3A1, SLCO5A1, SMIM10L2B, SOWAHB, SOX4, SPOCK1, SPOCK3, SPRR2D, STXBP6, TBX3, TBX6, TFEC, THSD4, TIPE3, TLR5, TMEM266, TRPV6, UNC79, VGLL3, WNT4, YPEL4, ZC3H6, ZMAT1, ZNF862
